Paper: PMC8425875
Gene lists read by software from the paper's tables and supplementary files (Rummagene). Names were converted to human gene symbols, whatever the organism studied; row order is not kept.

Column: ADVS-8-2100311-s003.csv--b
Caption: > 0.9 that linked the immune system and metabolism pathways (Figure 5d and Table **S2**)  Supporting Table 2  Click here for additional data file
Genes (36): NCF1, IL2RG, MARCKSL1, MAPK15, PAK6, CR2, TNFRSF13B, PDCD1, CARD11, MARCKS, EPO, GNG4, XCL1, CD2, CD19, CD22, MAPK13, RAC2, S100A9, TGFB1, SRC, CCR6, CD24, TRAF5, CSF3R, CD7, SYK, CTLA4, ICOS, CD3D, MMP9, NFKBIE, FCGR1A, SPHK1, JAK3, IKBKE
